Paper: PMC9612946 (part 2 of 11)
Gene lists read by software from the paper's tables and supplementary files (Rummagene). Names were converted to human gene symbols, whatever the organism studied; row order is not kept.

Column: Table_4.XLSX-ASD-related_risk-Unnamed_104
Caption: 2011; Werling et al., 2016. The genes in these gene sets are summarized in **Supplementary Table 4**  Click here for additional data file
Genes (8): PEX14, ATP2B2, CYBRD1, FARP1, PLXNA2, ACE, NIPA1, CYP11B1

Column: Table_4.XLSX-ASD-related_risk-Unnamed_105
Caption: 2011; Werling et al., 2016. The genes in these gene sets are summarized in **Supplementary Table 4**  Click here for additional data file
Genes (8): EPM2AIP1, TNFRSF1A, ACHE, PTPRT, DAPP1, RAP1GAP, NIPBL, GIGYF2

Column: Table_4.XLSX-ASD-related_risk-Unnamed_106
Caption: 2011; Werling et al., 2016. The genes in these gene sets are summarized in **Supplementary Table 4**  Click here for additional data file
Genes (8): NOP53, DDX3X, ANXA6, GTF3C1, NLGN3, ADA, TSPYL2, H1-2

Column: Table_4.XLSX-ASD-related_risk-Unnamed_107
Caption: 2011; Werling et al., 2016. The genes in these gene sets are summarized in **Supplementary Table 4**  Click here for additional data file
Genes (8): MAP2, ZC3HAV1, SPRYD3, DDX53, NLGN4X, ADARB1, GOPC, FNDC4

Column: Table_4.XLSX-ASD-related_risk-Unnamed_108
Caption: 2011; Werling et al., 2016. The genes in these gene sets are summarized in **Supplementary Table 4**  Click here for additional data file
Genes (8): DEAF1, AMPH, VAMP1, CYP2E1, IGSF3, RAP1B, ADCY3, NRXN1

Column: Table_4.XLSX-ASD-related_risk-Unnamed_109
Caption: 2011; Werling et al., 2016. The genes in these gene sets are summarized in **Supplementary Table 4**  Click here for additional data file
Genes (8): IGFBP6, DENR, GNB1, ILF2, ADK, YES1, NRXN2, UQCRC1

Column: Table_4.XLSX-ASD-related_risk-Unnamed_110
Caption: 2011; Werling et al., 2016. The genes in these gene sets are summarized in **Supplementary Table 4**  Click here for additional data file
Genes (8): CHRNA7, ACTR1B, ITGA6, DHCR7, NSD1, IQGAP2, BCL7B, CIC

Column: Table_4.XLSX-ASD-related_risk-Unnamed_111
Caption: 2011; Werling et al., 2016. The genes in these gene sets are summarized in **Supplementary Table 4**  Click here for additional data file
Genes (8): L1CAM, ELAVL4, CNKSR2, OGDHL, NTF3, SLC4A4, MYL12A, DIP2A

Column: Table_4.XLSX-ASD-related_risk-Unnamed_112
Caption: 2011; Werling et al., 2016. The genes in these gene sets are summarized in **Supplementary Table 4**  Click here for additional data file
Genes (8): LRFN2, SMARCA2, MPP1, UBE2L6, NTF4, DISC1, LIG3, CNR1

Column: Table_4.XLSX-ASD-related_risk-Unnamed_113
Caption: 2011; Werling et al., 2016. The genes in these gene sets are summarized in **Supplementary Table 4**  Click here for additional data file
Genes (8): LGI3, GALNT9, DLGAP2, DDX3X, OCRL, SERPING1, LRP6, DLGAP4

Column: Table_4.XLSX-ASD-related_risk-Unnamed_114
Caption: 2011; Werling et al., 2016. The genes in these gene sets are summarized in **Supplementary Table 4**  Click here for additional data file
Genes (8): OPHN1, OXR1, DHCR7, SCG5, DLX2, IGSF9B, ICE2, PODXL

Column: Table_4.XLSX-ASD-related_risk-Unnamed_115
Caption: 2011; Werling et al., 2016. The genes in these gene sets are summarized in **Supplementary Table 4**  Click here for additional data file
Genes (8): GSK3B, DLX6, HYLS1, NFKBIZ, DRD3, AHI1, NFIA, OTX1

Column: Table_4.XLSX-ASD-related_risk-Unnamed_116
Caption: 2011; Werling et al., 2016. The genes in these gene sets are summarized in **Supplementary Table 4**  Click here for additional data file
Genes (8): ELP4, NFIB, OXTR, PPME1, TRPM3, DMD, SCAMP5, PLCD1

Column: Table_4.XLSX-ASD-related_risk-Unnamed_117
Caption: 2011; Werling et al., 2016. The genes in these gene sets are summarized in **Supplementary Table 4**  Click here for additional data file
Genes (8): PAFAH1B1, PNMA6A, ADORA3, DMPK, GNAI3, DOP1A, STX1A, OSBPL8

Column: Table_4.XLSX-ASD-related_risk-Unnamed_118
Caption: 2011; Werling et al., 2016. The genes in these gene sets are summarized in **Supplementary Table 4**  Click here for additional data file
Genes (8): KAT6A, PAH, C1orf162, PPM1D, HARS1, DMXL2, ELAPOR1, ADRB2

Column: Table_4.XLSX-ASD-related_risk-Unnamed_119
Caption: 2011; Werling et al., 2016. The genes in these gene sets are summarized in **Supplementary Table 4**  Click here for additional data file
Genes (8): PCDH19, AGAP1, ULK2, ENO2, DNER, RHOC, CELSR2, RNF38

Column: Table_4.XLSX-ASD-related_risk-Unnamed_120
Caption: 2011; Werling et al., 2016. The genes in these gene sets are summarized in **Supplementary Table 4**  Click here for additional data file
Genes (8): DIRAS1, SKIDA1, PITX1, PDS5B, DNMT3A, SLC6A17, AGAP2, NRAS

Column: Table_4.XLSX-ASD-related_risk-Unnamed_121
Caption: 2011; Werling et al., 2016. The genes in these gene sets are summarized in **Supplementary Table 4**  Click here for additional data file
Genes (8): HEBP2, DOCK1, ABCG4, ATP1A1, POGZ, FAT1, SPAST, AGMO

Column: Table_4.XLSX-ASD-related_risk-Unnamed_122
Caption: 2011; Werling et al., 2016. The genes in these gene sets are summarized in **Supplementary Table 4**  Click here for additional data file
Genes (8): NCOA1, ANKRD34A, TSPO, POMGNT1, AGO1, DPP10, PNMA3, SUFU

Column: Table_4.XLSX-ASD-related_risk-Unnamed_123
Caption: 2011; Werling et al., 2016. The genes in these gene sets are summarized in **Supplementary Table 4**  Click here for additional data file
Genes (8): AGTR2, PQBP1, DPP4, KIF3C, PLTP, TMEM39B, EPHB6, CCDC25

Column: Table_4.XLSX-ASD-related_risk-Unnamed_124
Caption: 2011; Werling et al., 2016. The genes in these gene sets are summarized in **Supplementary Table 4**  Click here for additional data file
Genes (8): DPP6, CD68, AHDC1, PRKX, ME3, RO60, AHI1, MAST2

Column: Table_4.XLSX-ASD-related_risk-Unnamed_125
Caption: 2011; Werling et al., 2016. The genes in these gene sets are summarized in **Supplementary Table 4**  Click here for additional data file
Genes (8): PTEN, AKAP9, FAT2, UPF3B, H2AC20, DPYD, ABCB9, SULT4A1

Column: Table_4.XLSX-ASD-related_risk-Unnamed_126
Caption: 2011; Werling et al., 2016. The genes in these gene sets are summarized in **Supplementary Table 4**  Click here for additional data file
Genes (7): PTPN11, ALOX5AP, ZNF614, HUWE1, DRD3, ATP1B2, SLC12A5

Column: Table_4.XLSX-ASD-related_risk-Unnamed_127
Caption: 2011; Werling et al., 2016. The genes in these gene sets are summarized in **Supplementary Table 4**  Click here for additional data file
Genes (7): ZWILCH, GNAO1, CAT, AMBRA1, DSCAM, RAB39B, CDH22

Column: Table_4.XLSX-ASD-related_risk-Unnamed_128
Caption: 2011; Werling et al., 2016. The genes in these gene sets are summarized in **Supplementary Table 4**  Click here for additional data file
Genes (7): MUC5B, RAI1, SV2A, ADD1, AUTS2, DST, MCL1

Column: Table_4.XLSX-ASD-related_risk-Unnamed_129
Caption: 2011; Werling et al., 2016. The genes in these gene sets are summarized in **Supplementary Table 4**  Click here for additional data file
Genes (7): RAPGEF4, ETNK2, TTC38, KMT2C, BBS4, GNAS, DUSP15

Column: Table_4.XLSX-ASD-related_risk-Unnamed_130
Caption: 2011; Werling et al., 2016. The genes in these gene sets are summarized in **Supplementary Table 4**  Click here for additional data file
Genes (7): MFRP, RBFOX1, DOCK9, DVL3, BCL11A, INTS11, RAB29

Column: Table_4.XLSX-ASD-related_risk-Unnamed_131
Caption: 2011; Werling et al., 2016. The genes in these gene sets are summarized in **Supplementary Table 4**  Click here for additional data file
Genes (7): FSTL1, RELN, BRAF, CAMK1G, DOCK3, DYDC1, MYO1E

Column: Table_4.XLSX-ASD-related_risk-Unnamed_132
Caption: 2011; Werling et al., 2016. The genes in these gene sets are summarized in **Supplementary Table 4**  Click here for additional data file
Genes (7): RNF114, DZANK1, PRKCE, DYDC2, CIC, NR3C2, RIMS3

Column: Table_4.XLSX-ASD-related_risk-Unnamed_133
Caption: 2011; Werling et al., 2016. The genes in these gene sets are summarized in **Supplementary Table 4**  Click here for additional data file
Genes (7): SERTAD4, RNF135, CNTNAP2, CEBPB, GCN1, DYRK1A, PTK7

Column: Table_4.XLSX-ASD-related_risk-Unnamed_134
Caption: 2011; Werling et al., 2016. The genes in these gene sets are summarized in **Supplementary Table 4**  Click here for additional data file
Genes (7): ACACB, CNTNAP2, S100A10, CNTNAP4, RPH3A, EFR3A, RPE65

Column: Table_4.XLSX-ASD-related_risk-Unnamed_135
Caption: 2011; Werling et al., 2016. The genes in these gene sets are summarized in **Supplementary Table 4**  Click here for additional data file
Genes (7): EHMT1, NAXD, DHPS, AMPD1, EPAS1, RPGRIP1L, DDX24

Column: Table_4.XLSX-ASD-related_risk-Unnamed_136
Caption: 2011; Werling et al., 2016. The genes in these gene sets are summarized in **Supplementary Table 4**  Click here for additional data file
Genes (7): EIF3G, STRN4, AMT, ATP6V1E1, TYMP, DNAH5, RPL10

Column: Table_4.XLSX-ASD-related_risk-Unnamed_137
Caption: 2011; Werling et al., 2016. The genes in these gene sets are summarized in **Supplementary Table 4**  Click here for additional data file
Genes (7): ESRRG, PITPNM2, FBH1, RPS6KA3, EIF4E, ANK2, CDK2AP2

Column: Table_4.XLSX-ASD-related_risk-Unnamed_138
Caption: 2011; Werling et al., 2016. The genes in these gene sets are summarized in **Supplementary Table 4**  Click here for additional data file
Genes (7): GIMAP8, EDNRB, RAPGEF4, LMO7, ANXA1, ELAVL2, SATB2

Column: Table_4.XLSX-ASD-related_risk-Unnamed_139
Caption: 2011; Werling et al., 2016. The genes in these gene sets are summarized in **Supplementary Table 4**  Click here for additional data file
Genes (7): INTS6, SBF1, MAPK8IP2, APBA2, IL10RB, JPH4, ELAVL3

Column: Table_4.XLSX-ASD-related_risk-Unnamed_140
Caption: 2011; Werling et al., 2016. The genes in these gene sets are summarized in **Supplementary Table 4**  Click here for additional data file
Genes (7): MYCBP2, SCN1A, SLC22A17, IRF2BPL, APBB1, CALR, ELP4

Column: Table_4.XLSX-ASD-related_risk-Unnamed_141
Caption: 2011; Werling et al., 2016. The genes in these gene sets are summarized in **Supplementary Table 4**  Click here for additional data file
Genes (7): SCN2A, DPYSL2, EN2, APH1A, LRFN2, TP53BP2, RNF41

Column: Table_4.XLSX-ASD-related_risk-Unnamed_142
Caption: 2011; Werling et al., 2016. The genes in these gene sets are summarized in **Supplementary Table 4**  Click here for additional data file
Genes (7): APP, MARK1, LRP2, STAT3, HIVEP1, SEMA5A, EP300

Column: Table_4.XLSX-ASD-related_risk-Unnamed_143
Caption: 2011; Werling et al., 2016. The genes in these gene sets are summarized in **Supplementary Table 4**  Click here for additional data file
Genes (7): VAMP2, GSTP1, MDN1, AR, EP400, SEZ6L2, HSP90AB1

Column: Table_4.XLSX-ASD-related_risk-Unnamed_144
Caption: 2011; Werling et al., 2016. The genes in these gene sets are summarized in **Supplementary Table 4**  Click here for additional data file
Genes (6): SGSH, FBXL19, EPC2, RAB3IL1, FARSA, ARHGAP15

Column: Table_4.XLSX-ASD-related_risk-Unnamed_145
Caption: 2011; Werling et al., 2016. The genes in these gene sets are summarized in **Supplementary Table 4**  Click here for additional data file
Genes (7): CNIH4, ERBIN, MTUS1, ARHGAP33, SHANK2, OBI1, HCN2

Column: Table_4.XLSX-ASD-related_risk-Unnamed_146
Caption: 2011; Werling et al., 2016. The genes in these gene sets are summarized in **Supplementary Table 4**  Click here for additional data file
Genes (7): NOTCH1, ERG, ARVCF, SHANK3, ASAP3, ARHGAP5, SLITRK5

Column: Table_4.XLSX-ASD-related_risk-Unnamed_147
Caption: 2011; Werling et al., 2016. The genes in these gene sets are summarized in **Supplementary Table 4**  Click here for additional data file
Genes (7): CLDN5, NUAK1, ARHGEF10, NDEL1, KLHL22, SLC22A9, ERMN

Column: Table_4.XLSX-ASD-related_risk-Unnamed_148
Caption: 2011; Werling et al., 2016. The genes in these gene sets are summarized in **Supplementary Table 4**  Click here for additional data file
Genes (7): SLC25A12, CABP1, PARP14, CABIN1, ESR2, OR10Z1, ASPM

Column: Table_4.XLSX-ASD-related_risk-Unnamed_149
Caption: 2011; Werling et al., 2016. The genes in these gene sets are summarized in **Supplementary Table 4**  Click here for additional data file
Genes (7): TIPARP, CNTNAP5, ESRRB, SLC6A4, ATP6V0A1, MAPK1, PDCD1

Column: Table_4.XLSX-ASD-related_risk-Unnamed_150
Caption: 2011; Werling et al., 2016. The genes in these gene sets are summarized in **Supplementary Table 4**  Click here for additional data file
Genes (7): EXOC6B, CS, SLC6A8, RAB31, PPP6R2, PNPLA7, ETFB

Column: Table_4.XLSX-ASD-related_risk-Unnamed_151
Caption: 2011; Werling et al., 2016. The genes in these gene sets are summarized in **Supplementary Table 4**  Click here for additional data file
Genes (7): PPP2R5D, SBF1, EPHX1, RTL10, SLC9A6, ASS1, EXT1

Column: Table_4.XLSX-ASD-related_risk-Unnamed_152
Caption: 2011; Werling et al., 2016. The genes in these gene sets are summarized in **Supplementary Table 4**  Click here for additional data file
Genes (7): ATG7, CFLAR, AP1B1, FABP5, RANBP2, SLCO1C1, REEP1

Column: Table_4.XLSX-ASD-related_risk-Unnamed_153
Caption: 2011; Werling et al., 2016. The genes in these gene sets are summarized in **Supplementary Table 4**  Click here for additional data file
Genes (7): SYNGR1, TUBG1, ST8SIA2, CIBAR2, RP1L1, BTG1, ATP10A

Column: Table_4.XLSX-ASD-related_risk-Unnamed_154
Caption: 2011; Werling et al., 2016. The genes in these gene sets are summarized in **Supplementary Table 4**  Click here for additional data file
Genes (7): SCUBE2, KMT5B, ITPKB, FBN1, CNTNAP1, CACNA1I, ATP2B2

Column: Table_4.XLSX-ASD-related_risk-Unnamed_155
Caption: 2011; Werling et al., 2016. The genes in these gene sets are summarized in **Supplementary Table 4**  Click here for additional data file
Genes (7): TNRC6B, COMT, ATP6V0A2, FBXO33, STARD9, TBR1, C12orf43

Column: Table_4.XLSX-ASD-related_risk-Unnamed_156
Caption: 2011; Werling et al., 2016. The genes in these gene sets are summarized in **Supplementary Table 4**  Click here for additional data file
Genes (7): TBL1XR1, TBX1, ATP8A1, EP300, FBXO40, SNAP47, SASH1

Column: Table_4.XLSX-ASD-related_risk-Unnamed_157
Caption: 2011; Werling et al., 2016. The genes in these gene sets are summarized in **Supplementary Table 4**  Click here for additional data file
Genes (7): APOE, FEZF2, ZC3H7B, TECTA, TMEM169, ATRNL1, TRIO

Column: Table_4.XLSX-ASD-related_risk-Unnamed_158
Caption: 2011; Werling et al., 2016. The genes in these gene sets are summarized in **Supplementary Table 4**  Click here for additional data file
Genes (7): TSC1, ACO2, AARSD1, FHIT, ATXN7, AHNAK, TERF2

Column: Table_4.XLSX-ASD-related_risk-Unnamed_159
Caption: 2011; Werling et al., 2016. The genes in these gene sets are summarized in **Supplementary Table 4**  Click here for additional data file
Genes (7): TRIM9, AVP, ASCC2, TSC2, TLK2, FMR1, PGBD5

Column: Table_4.XLSX-ASD-related_risk-Unnamed_160
Caption: 2011; Werling et al., 2016. The genes in these gene sets are summarized in **Supplementary Table 4**  Click here for additional data file
Genes (7): DICER1, PI4KA, TTN, FOXP1, AVPR1B, TSPAN4, RAB34

Column: Table_4.XLSX-ASD-related_risk-Unnamed_161
Caption: 2011; Werling et al., 2016. The genes in these gene sets are summarized in **Supplementary Table 4**  Click here for additional data file
Genes (7): UNC80, FOXP2, PCNX1, TUBA1A, RUNDC1, SELENON, AZGP1

Column: Table_4.XLSX-ASD-related_risk-Unnamed_162
Caption: 2011; Werling et al., 2016. The genes in these gene sets are summarized in **Supplementary Table 4**  Click here for additional data file
Genes (7): URB1, CHD8, BAIAP2, RNMT, BST2, FRK, TUBGCP5

Column: Table_4.XLSX-ASD-related_risk-Unnamed_163
Caption: 2011; Werling et al., 2016. The genes in these gene sets are summarized in **Supplementary Table 4**  Click here for additional data file
Genes (7): GABRD, GABRA4, BAZ2B, UBE3A, USP45, SEC23A, AGT

Column: Table_4.XLSX-ASD-related_risk-Unnamed_164
Caption: 2011; Werling et al., 2016. The genes in these gene sets are summarized in **Supplementary Table 4**  Click here for additional data file
Genes (7): ZFHX3, TRPC4AP, BCL2, ZIC2, GABRB3, CDH18, UPF3B

Column: Table_4.XLSX-ASD-related_risk-Unnamed_165
Caption: 2011; Werling et al., 2016. The genes in these gene sets are summarized in **Supplementary Table 4**  Click here for additional data file
Genes (7): ACOX2, UPP2, GALNT13, ADNP, RTN2, FAM89A, BDNF

Column: Table_4.XLSX-ASD-related_risk-Unnamed_166
Caption: 2011; Werling et al., 2016. The genes in these gene sets are summarized in **Supplementary Table 4**  Click here for additional data file
Genes (7): DIDO1, BIRC6, VIP, GALNT14, RPS19, ADAM33, UNC13A

Column: Table_4.XLSX-ASD-related_risk-Unnamed_167
Caption: 2011; Werling et al., 2016. The genes in these gene sets are summarized in **Supplementary Table 4**  Click here for additional data file
Genes (7): ADAMTS9, GAS2, BRINP1, MAP1S, EEF1A2, IFI35, VPS13B

Column: Table_4.XLSX-ASD-related_risk-Unnamed_168
Caption: 2011; Werling et al., 2016. The genes in these gene sets are summarized in **Supplementary Table 4**  Click here for additional data file
Genes (7): VIM, ADCY9, CDH12, SNPH, GATM, YWHAE, C15orf62

Column: Table_4.XLSX-ASD-related_risk-Unnamed_169
Caption: 2011; Werling et al., 2016. The genes in these gene sets are summarized in **Supplementary Table 4**  Click here for additional data file
Genes (6): GIGYF1, AFM, RIN2, DIPK2A, LPIN2, PKNOX2

Column: Table_4.XLSX-ASD-related_risk-Unnamed_170
Caption: 2011; Werling et al., 2016. The genes in these gene sets are summarized in **Supplementary Table 4**  Click here for additional data file
Genes (6): MIB1, ROM1, FAM133A, GIGYF2, BICDL1, AMBP

Column: Table_4.XLSX-ASD-related_risk-Unnamed_171
Caption: 2011; Werling et al., 2016. The genes in these gene sets are summarized in **Supplementary Table 4**  Click here for additional data file
Genes (6): MVP, KLC1, GLIS1, WDR13, C4B, AMOTL1

Column: Table_4.XLSX-ASD-related_risk-Unnamed_172
Caption: 2011; Werling et al., 2016. The genes in these gene sets are summarized in **Supplementary Table 4**  Click here for additional data file
Genes (6): ANKFN1, GLO1, TLN1, CDK16, CA6, LNX1

Column: Table_4.XLSX-ASD-related_risk-Unnamed_173
Caption: 2011; Werling et al., 2016. The genes in these gene sets are summarized in **Supplementary Table 4**  Click here for additional data file
Genes (6): ARHGEF7, ANO5, CACNA1D, GNB1L, PIEZO1, RAI1

Column: Table_4.XLSX-ASD-related_risk-Unnamed_174
Caption: 2011; Werling et al., 2016. The genes in these gene sets are summarized in **Supplementary Table 4**  Click here for additional data file
Genes (6): ANO9, GPC6, LGALS8, CACNA1E, GPR137B, NDRG4

Column: Table_4.XLSX-ASD-related_risk-Unnamed_175
Caption: 2011; Werling et al., 2016. The genes in these gene sets are summarized in **Supplementary Table 4**  Click here for additional data file
Genes (6): NXT1, CACNA1F, INTS5, SMPD3, GPHN, ARHGAP30

Column: Table_4.XLSX-ASD-related_risk-Unnamed_176
Caption: 2011; Werling et al., 2016. The genes in these gene sets are summarized in **Supplementary Table 4**  Click here for additional data file
Genes (6): NAPB, CACNA1G, SDF2L1, TSC2, ARHGAP5, GPR37

Column: Table_4.XLSX-ASD-related_risk-Unnamed_177
Caption: 2011; Werling et al., 2016. The genes in these gene sets are summarized in **Supplementary Table 4**  Click here for additional data file
Genes (6): ALS2, CHST3, GPR85, CACNA1I, HERC1, ASAH2

Column: Table_4.XLSX-ASD-related_risk-Unnamed_178
Caption: 2011; Werling et al., 2016. The genes in these gene sets are summarized in **Supplementary Table 4**  Click here for additional data file
Genes (6): CACNA2D3, ZNF106, COL4A1, ATP10D, GPX1, INPP5J

Column: Table_4.XLSX-ASD-related_risk-Unnamed_179
Caption: 2011; Werling et al., 2016. The genes in these gene sets are summarized in **Supplementary Table 4**  Click here for additional data file
Genes (6): DMXL2, B4GALNT1, CADM2, SYNDIG1, TMBIM1, GRID2

Column: Table_4.XLSX-ASD-related_risk-Unnamed_180
Caption: 2011; Werling et al., 2016. The genes in these gene sets are summarized in **Supplementary Table 4**  Click here for additional data file
Genes (6): S100A8, GRIK2, BNIP1, UBR5, ANKRD29, CAMK4

Column: Table_4.XLSX-ASD-related_risk-Unnamed_181
Caption: 2011; Werling et al., 2016. The genes in these gene sets are summarized in **Supplementary Table 4**  Click here for additional data file
Genes (6): CAPN12, GRIK5, RGS7, TUBB4A, BRF2, S100A16

Column: Table_4.XLSX-ASD-related_risk-Unnamed_182
Caption: 2011; Werling et al., 2016. The genes in these gene sets are summarized in **Supplementary Table 4**  Click here for additional data file
Genes (6): RPS2, DOT1L, BST2, ENTPD6, GRIN1, CAPRIN1

Column: Table_4.XLSX-ASD-related_risk-Unnamed_183
Caption: 2011; Werling et al., 2016. The genes in these gene sets are summarized in **Supplementary Table 4**  Click here for additional data file
Genes (6): CLIP3, GRIN2A, SLC17A7, BTBD9, CARD11, CARHSP1

Column: Table_4.XLSX-ASD-related_risk-Unnamed_184
Caption: 2011; Werling et al., 2016. The genes in these gene sets are summarized in **Supplementary Table 4**  Click here for additional data file
Genes (6): PPP6R1, CD81, BTN1A1, GOLM2, GRIN2B, PNKD

Column: Table_4.XLSX-ASD-related_risk-Unnamed_185
Caption: 2011; Werling et al., 2016. The genes in these gene sets are summarized in **Supplementary Table 4**  Click here for additional data file
Genes (6): C10orf90, DDIT4, CBLN1, MYPOP, PLD3, GRIP1

Column: Table_4.XLSX-ASD-related_risk-Unnamed_186
Caption: 2011; Werling et al., 2016. The genes in these gene sets are summarized in **Supplementary Table 4**  Click here for additional data file
Genes (6): LRRN4CL, CCDC88C, CLIP3, GRM7, CYP4F11, C11orf24

Column: Table_4.XLSX-ASD-related_risk-Unnamed_187
Caption: 2011; Werling et al., 2016. The genes in these gene sets are summarized in **Supplementary Table 4**  Click here for additional data file
Genes (6): GSTM1, CCDC91, APLP1, SLC39A1, METTL26, BSCL2

Column: Table_4.XLSX-ASD-related_risk-Unnamed_188
Caption: 2011; Werling et al., 2016. The genes in these gene sets are summarized in **Supplementary Table 4**  Click here for additional data file
Genes (6): MAPK1, GTF2I, CCT4, RPLP1, CFAP410, HNRNPUL1

Column: Table_4.XLSX-ASD-related_risk-Unnamed_189
Caption: 2011; Werling et al., 2016. The genes in these gene sets are summarized in **Supplementary Table 4**  Click here for additional data file
Genes (6): GUCY1A2, ATP1A3, TMEM179B, PANK4, CD276, CACNA2D3

Column: Table_4.XLSX-ASD-related_risk-Unnamed_190
Caption: 2011; Werling et al., 2016. The genes in these gene sets are summarized in **Supplementary Table 4**  Click here for additional data file
Genes (6): CUL3, CAPN8, PTPRS, HCN1, CD44, AQP4

Column: Table_4.XLSX-ASD-related_risk-Unnamed_191
Caption: 2011; Werling et al., 2016. The genes in these gene sets are summarized in **Supplementary Table 4**  Click here for additional data file
Genes (6): PPP2R1A, RPS27, CC2D1A, HDAC4, CD99L2, PISD

Column: Table_4.XLSX-ASD-related_risk-Unnamed_192
Caption: 2011; Werling et al., 2016. The genes in these gene sets are summarized in **Supplementary Table 4**  Click here for additional data file
Genes (6): HECW2, SLC39A12, TNPO2, CDC42BPB, CCDC171, DHDDS

Column: Table_4.XLSX-ASD-related_risk-Unnamed_193
Caption: 2011; Werling et al., 2016. The genes in these gene sets are summarized in **Supplementary Table 4**  Click here for additional data file
Genes (6): CCDC66, CDH10, DEPDC5, HEPACAM, RDH10, MAST1

Column: Table_4.XLSX-ASD-related_risk-Unnamed_194
Caption: 2011; Werling et al., 2016. The genes in these gene sets are summarized in **Supplementary Table 4**  Click here for additional data file
Genes (6): ACOX2, DOC2A, CRTC1, CCDC87, HERC2, CDH22

Column: Table_4.XLSX-ASD-related_risk-Unnamed_195
Caption: 2011; Werling et al., 2016. The genes in these gene sets are summarized in **Supplementary Table 4**  Click here for additional data file
Genes (6): HLA-A, CDH8, IDH1, FKBP8, CCPG1, TMEM59L

Column: Table_4.XLSX-ASD-related_risk-Unnamed_196
Caption: 2011; Werling et al., 2016. The genes in these gene sets are summarized in **Supplementary Table 4**  Click here for additional data file
Genes (6): CDAN1, GRIK5, CDH9, HLA-B, YAP1, ACRV1

Column: Table_4.XLSX-ASD-related_risk-Unnamed_197
Caption: 2011; Werling et al., 2016. The genes in these gene sets are summarized in **Supplementary Table 4**  Click here for additional data file
Genes (6): CDC23, HMGN1, CECR2, ADORA2B, SLITRK3, SIPA1L3

Column: Table_4.XLSX-ASD-related_risk-Unnamed_198
Caption: 2011; Werling et al., 2016. The genes in these gene sets are summarized in **Supplementary Table 4**  Click here for additional data file
Genes (6): CELF6, CMPK2, OGDH, HOMER1, NKRF, FAM107A

Column: Table_4.XLSX-ASD-related_risk-Unnamed_199
Caption: 2011; Werling et al., 2016. The genes in these gene sets are summarized in **Supplementary Table 4**  Click here for additional data file
Genes (6): CEP135, AP2S1, SHC1, HOXA1, COL25A1, ADAP1

Column: Table_4.XLSX-ASD-related_risk-Unnamed_200
Caption: 2011; Werling et al., 2016. The genes in these gene sets are summarized in **Supplementary Table 4**  Click here for additional data file
Genes (6): CHN2, PSAT1, CEP41, SAE1, COL5A3, HRAS

Column: Table_4.XLSX-ASD-related_risk-Unnamed_201
Caption: 2011; Werling et al., 2016. The genes in these gene sets are summarized in **Supplementary Table 4**  Click here for additional data file
Genes (6): RAB9B, HS3ST5, COL6A6, CAV1, COBL, CGNL1

Column: Table_4.XLSX-ASD-related_risk-Unnamed_202
Caption: 2011; Werling et al., 2016. The genes in these gene sets are summarized in **Supplementary Table 4**  Click here for additional data file
Genes (6): CPD, MAPRE1, HSD11B1, DNM1, CACNB1, CHD5

Column: Table_4.XLSX-ASD-related_risk-Unnamed_203
Caption: 2011; Werling et al., 2016. The genes in these gene sets are summarized in **Supplementary Table 4**  Click here for additional data file
Genes (6): NCS1, CSMD2, CHMP1A, B4GALT6, HTR1B, ATP6V0E1

Column: Table_4.XLSX-ASD-related_risk-Unnamed_204
Caption: 2011; Werling et al., 2016. The genes in these gene sets are summarized in **Supplementary Table 4**  Click here for additional data file
Genes (6): SLC3A2, KCNT1, HTR3A, STAU2, CTNNA3, CHRM3

Column: Table_4.XLSX-ASD-related_risk-Unnamed_205
Caption: 2011; Werling et al., 2016. The genes in these gene sets are summarized in **Supplementary Table 4**  Click here for additional data file
Genes (6): RAPGEF1, STAC2, SCARA3, CHRNB3, CUBN, HTR3C

Column: Table_4.XLSX-ASD-related_risk-Unnamed_206
Caption: 2011; Werling et al., 2016. The genes in these gene sets are summarized in **Supplementary Table 4**  Click here for additional data file
Genes (6): USP11, HYDIN, CHST5, APBA1, DTNA, CYP27C1

Column: Table_4.XLSX-ASD-related_risk-Unnamed_207
Caption: 2011; Werling et al., 2016. The genes in these gene sets are summarized in **Supplementary Table 4**  Click here for additional data file
Genes (6): ANO6, SETX, DDX3X, CIB2, FRMPD4, ICA1

Column: Table_4.XLSX-ASD-related_risk-Unnamed_208
Caption: 2011; Werling et al., 2016. The genes in these gene sets are summarized in **Supplementary Table 4**  Click here for additional data file
Genes (6): ABCA2, CLASP1, IL1R2, DDX60, HDAC1, GLS2

Column: Table_4.XLSX-ASD-related_risk-Unnamed_209
Caption: 2011; Werling et al., 2016. The genes in these gene sets are summarized in **Supplementary Table 4**  Click here for additional data file
Genes (6): GBF1, DOCK5, CLN8, IL1RAPL1, LRRC49, ZFHX3

Column: Table_4.XLSX-ASD-related_risk-Unnamed_210
Caption: 2011; Werling et al., 2016. The genes in these gene sets are summarized in **Supplementary Table 4**  Click here for additional data file
Genes (6): DSG3, IL1RAPL2, CLSTN2, ARHGAP21, RRP12, EFNA1

Column: Table_4.XLSX-ASD-related_risk-Unnamed_211
Caption: 2011; Werling et al., 2016. The genes in these gene sets are summarized in **Supplementary Table 4**  Click here for additional data file
Genes (6): CLSTN3, PTH2R, TAF10, ECE1, ZMIZ1, ILF2

Column: Table_4.XLSX-ASD-related_risk-Unnamed_212
Caption: 2011; Werling et al., 2016. The genes in these gene sets are summarized in **Supplementary Table 4**  Click here for additional data file
Genes (6): CLTCL1, INPP1, TPP1, GIT1, TSPYL2, ECM2
